Gene lists read by software from the paper's tables and supplementary files (Rummagene). Names were converted to human gene symbols, whatever the organism studied; row order is not kept.

Genes (298): H1-10 RPS19 PRPH NHLH1 PPP4C JAG1 MAP1LC3C KCNJ4 OSBP H1-2 BTG3 SLC3A2 NRARP HAP1 HSPA5 RPL7 HEXIM1 STARD4 IDI1 CRABP1 ABTB2 MANF ERICH1 FGFRL1 SNRPD2 CENPO MVP SEC24D SLC33A1 HEBP1 HMGA2 PIM3 HERPUD1 KDELR2 HIF3A CCND2 COASY POLR2C SLC71A1 INAFM1 HES6 CYC1 DDAH2 FOXO4 HECTD3 H2AZ1 RPS10 LDLR COPB2 BAX ATF3 JPT2 CD63 KLHL15 GOLGA5 TNFRSF10B LEF1 KPNA2 NUDT4 SEC61B PHF5A DAD1 SPARC CCDC25 ZNF738 BOC TWSG1 RPS9 SURF4 PPP1R1A RCN1 NDUFC2-KCTD14 RRM2B CATSPERG RCC2 LAMTOR5 RALBP1 SMNDC1 C6orf120 DUSP1 MXRA7 PURB INSIG1 TKT LAPTM4A FBL RAP2C PPP1R18 TMEM50A SH3BGR TCEAL9 PER1 CLIC1 RPS18 PLP1 EIF1 HES4 KLHL35 TRMT112 CRTC3 FTL FDPS TNXB AOC3 CHRDL1 EFNB1 RPS27L KIF2C TP53INP1 PES1 CRABP2 FADS2 ERP29 ERF CCM2 AARS1 POU3F4 RYR1 SQLE ASCL1 PLAG1 TRAF4 M6PR YARS1 MAGT1 SLC30A1 EBPL HYOU1 MED10 PTPN1 RNF5 TUBA1B KCMF1 AIP PDIA4 HMGB2 KRT10 NEFL PPP1CC APOE GORASP2 FGFBP3 FAM219A MYADM PRC1 NSDHL PALM3 ANP32E PEA15 CCND1 SP8 CEP55 TPX2 IER5 SOX3 CARS1 AEN DAZAP2 P3H1 MRFAP1 TEAD3 TSR2 SNRPB EBP HS3ST3B1 MTHFD2 FXR2 PTMS SUMO2 PRRG1 ACBD3 KLF6 RPL17 YBX1 RNF168 DHCR7 PHGDH PTTG1 NECTIN2 FSTL3 DLK1 CCDC12 XBP1 RHOC AOC2 TECR PDCL NEFM TMED3 LDHB B2M ARF4 ALKBH5 SERPINH1 UFD1 ZFP36L1 F11R BCAP31 PIM1 POU3F2 NPC1 ZPLD1 GADD45A RACGAP1 POLE3 APLNR EPHA2 RMND5A SRPRA FDFT1 STT3A ANP32B UBL5 GDF15 PLEKHA3 SLC2A3 DCAF4L1 DPAGT1 CDC20 SLC1A5 MSMO1 CKS1B PLA2G3 GLDN BTG1 CCNG1 H1-0 RPS3 ATF4 PHF21B CNTROB TMED2 PYCR1 SIGLEC1 CDKN1A DUSP3 SLC25A5 HDGF IFT80 BBC3 ACAT2 VAT1 UBE2S TMEM97 MSN SCD CA14 SNCG SLC7A1 POU4F2 PTP4A1 DCUN1D3 PPIB BSCL2 SOX13 GLIPR2 CKS2 DHCR24 EEF1G DACT3 EN2 GLUL GRPEL2 ZMAT3 CPLX2 BTG2 ZIC2 UNC45A CMBL NICOL1 MVD CDKN1C CKMT1B FAM50A UBALD2 SLC38A2 TXNIP UGDH ZNF579 CCNA2 LGI2 PLEKHB1 NABP2 DMAC2 PRDX1 YBX3 SESN2 PABPC4L DNHD1 SLC39A7 AATF RNASEK LSM7 LTAP1 PRDX5 CD2BP2 NPC2 ATP5MK
Column: LSA-2023-02425_TableS1.xlsx-upregulated_genes-Sheet_S1_Genes_upregulated_in_D149_neurons_treated_with_Li

Genes (300): F11R ZFP36L1 RPS10 FAM219A UBE2S JPT2 PALM3 CDC20 ANP32E LDLR RAP2C YBX3 DACT3 P3H1 MVP ZPLD1 HEBP1 ATF3 HYOU1 RPS3 SNRPD2 HES4 MSN SLC71A1 VAT1 AOC3 HS3ST3B1 LTAP1 CD2BP2 TNFRSF10B HERPUD1 TPX2 CRABP1 HMGB2 CENPO DPAGT1 H1-2 PER1 MSMO1 SLC1A5 KLF6 GLUL PLA2G3 DLK1 PABPC4L SLC30A1 GOLGA5 SURF4 CCNA2 POLE3 PTPN1 ZNF738 SLC33A1 EPHA2 SUMO2 SNRPB YBX1 POU3F4 RPS9 H1-10 PHF5A FXR2 SCD PIM1 DUSP3 KCNJ4 EEF1G CLIC1 COASY EN2 ACBD3 CA14 OSBP HAP1 PHF21B M6PR LSM7 RCC2 TUBA1B MRFAP1 PTP4A1 ACAT2 AATF TNXB UBALD2 PRPH RPS27L PYCR1 SLC39A7 HSPA5 HES6 FOXO4 DDAH2 GLIPR2 MVD CEP55 ABTB2 CMBL RRM2B SEC61B AARS1 CRABP2 RPS18 PHGDH MANF TMEM97 FBL TMEM50A SERPINH1 NPC2 TRMT112 SOX3 GDF15 UNC45A ERP29 MTHFD2 POU4F2 KLHL15 NPC1 LDHB MT-ND4 CHRDL1 TRAF4 COPB2 AIP MT-ND5 TP53INP1 LEF1 BBC3 PIM3 ALKBH5 PDIA4 GRPEL2 NABP2 BOC BCAP31 SIGLEC1 DAZAP2 LGI2 GADD45A RCN1 NDUFC2-KCTD14 UGDH SESN2 RPL7 H2AZ1 ASCL1 DNHD1 PLEKHB1 APLNR C6orf120 SEC24D CCND1 MAP1LC3C CNTROB ZMAT3 PPP1R18 POLR2C CCDC12 KPNA2 LAMTOR5 PPIB HMGA2 CCM2 SP8 PRDX5 SLC2A3 MED10 RACGAP1 TMED2 PRRG1 PTMS ERICH1 KRT10 ATP5MK SOX13 NEFM PLP1 RPL17 CCND2 ARF4 PRDX1 SLC3A2 TKT EIF1 BTG3 H1-0 IFT80 PEA15 FSTL3 SRPRA PDCL IDI1 SMNDC1 NSDHL CCDC25 STT3A RNASEK TMED3 CCNG1 TWSG1 TCEAL9 AEN ERF B2M CKS1B NHLH1 SLC7A1 TXNIP PRC1 JAG1 MAGT1 NICOL1 HDGF ANP32B GLDN BAX EBP GORASP2 APOE DMAC2 CDKN1C CATSPERG RNF168 ZNF579 KLHL35 TEAD3 XBP1 YARS1 DHCR7 PPP4C KDELR2 ATF4 POU3F2 EFNB1 CARS1 CKS2 SQLE SH3BGR DHCR24 KCMF1 HEXIM1 LAPTM4A TECR NEFL AOC2 INAFM1 DCUN1D3 RHOC PPP1R1A FGFBP3 HIF3A FDPS FADS2 DCAF4L1 FTL SPARC CDKN1A FAM50A CKMT1B RYR1 FGFRL1 DUSP1 PLEKHA3 MYADM EBPL CRTC3 DAD1 NECTIN2 SLC25A5 RALBP1 INSIG1 NUDT4 STARD4 BSCL2 CD63 PLAG1 RPS19 HECTD3 UFD1 PES1 SNCG SLC38A2 UBL5 FDFT1 BTG1 RMND5A KIF2C MXRA7 BTG2 PURB CPLX2 RNF5 CYC1 PPP1CC TSR2 ZIC2 NRARP PTTG1 IER5
Column: LSA-2023-02425_TableS1.xlsx-upregulated_genes-Unnamed_1

Genes (292): SMOC1 NALCN SFPQ PPFIA4 B3GALT2 PTPN5 NAALAD2 ENTREP2 ID2 MTG1 SPEF2 FUS WDR1 CACNA1E TMEM179 CPLANE1 RAB3IP PPP1R16B TBC1D30 CACNA1D SLC22A5 TRIL EPB41L4B CCDC85A LDLRAD4 CLEC2L STK36 ABCC5 PLPPR4 ODF2L LRRFIP2 GOLGA8A SNCAIP PENK CHRM3 SGCD ERV3-1 ZNF605 ELMOD1 CNTNAP5 ARHGEF6 GRM3 MTERF2 OPCML SLC1A1 SH3PXD2A NNT CALN1 FBXO32 PARP8 GRIA1 NCDN ZNF804A SLC16A9 SLC15A2 SLC17A8 NFIX CDH13 ZFYVE16 NEK5 DPP10 SORCS3 ZNF641 AP1S3 BMAL2 LMTK1 AK5 ZNF75A ANKRD55 FRMD3 DGKE GRM7 ZNF347 LRP2BP LRRC49 CHD5 FBF1 DOCK9 JMJD7 ZNF69 RAPGEF3 DLG2 MDGA1 SYTL2 LANCL2 PLEKHA7 CCDC57 PLEKHG4B PFKFB3 MCF2L2 ARHGAP20 GRIN2B CATSPER2 PRDM11 ABCB11 NCAPH2 WDR77 KCNMA1 MCF2 KIAA1549L OSGEP KIF26B ZSWIM5 STUM CCNL2 DHFR UNC80 TARBP1 VWC2 MGAT4C RYR3 GFAP RCBTB2 RPAP2 ZNF841 EIF4E3 ICA1L COQ4 CFAP69 CPNE5 PHKA2 PDZD2 SYN2 PLXNA4 STK32A CACNA1C ENC1 CGREF1 CAMK2B PTPN2 ESPN CLSTN2 ZNF33B ANKS6 RAPGEF4 CA8 EMILIN3 DMAC2L SLC2A13 SIMC1 SLC7A6 PDK1 RALGAPA2 B3GALNT1 DPY19L2 DNAI1 GRIN3A JMJD7-PLA2G4B CAMK4 ENTREP1 ZNF215 FBXO25 SLC4A10 BAIAP3 CYBC1 CNTN3 RIMS1 PALS2 NEB IFT88 RIPOR3 TNS2 ADD3 NWD2 RNASET2 N4BP2L1 MMD2 GRM5 TRIM66 ZNF540 TPP2 PDE8B L3MBTL1 STX18 PTPN18 KNDC1 SLC24A4 TNR ATP6V0E2 ANKRD36B LRRC3B PHOSPHO2 FAM217B CDH7 REV3L BRINP3 ZNF594 WDR35 ZNF493 PTCHD1 PIGQ IQCN SLC38A10 EGFR FSTL4 ITPR2 CDC14B ZNF334 GRIK1 SLC35A3 ITGA3 LRP1B PLB1 SEZ6 RYR2 CACNA2D1 BCAS3 HFM1 FAM184B FAM120B CRIP3 NEUROD6 ANAPC5 PKD2 SCN9A SS18L1 EML5 GABRB2 SPOCK3 DIS3L CHL1 SH3GL2 ZNF780B ATPSCKMT ZNF789 TAFA1 ABCA5 RELN CNTNAP4 GLIPR1 VWA8 RPGRIP1L PLCE1 RABL3 CACNA1B MDGA2 CCDC198 PNMA8B EPCIP ZNF549 PTPRN2 PCDH15 DAPK2 AP4B1 MAMDC2 ICA1 ZMAT1 AUTS2 GABRG1 MAGED4 TUBE1 ZNF404 ZFHX2 ARPP21 ZBTB25 KLHL29 ZNF655 UGGT2 ABLIM3 ACSL6 IL17RB ITGA9 PLA2G4B PLEKHH1 SHANK2 ANKRD44 GRIN1 REPS2 CSMD1 COL9A2 ASXL3 GPCPD1 KLHDC8A ZNF708 FBXL17 DHRS11 ITFG2 CSDC2 SST COCH UQCC2 DCLK3 CPXM2 NKAIN2 ZNF528 APBA1 CREG2 CTC1 AVPR1A ZNF471 ZNF891 GARNL3
Column: LSA-2023-02425_TableS1.xlsx-downregulated_genes-Sheet_S2_Genes_downregulated_in_D149_neurons_treated_with_Li

Genes (294): MAMDC2 ZNF891 GRIN1 SLC1A1 PFKFB3 IQCN PNMA8B CACNA1C FRMD3 REPS2 ICA1L CHRM3 PLB1 TNS2 SEZ6 JMJD7-PLA2G4B SFPQ BMAL2 COQ4 ID2 BCAS3 DHFR RIMS1 GOLGA8A LRP2BP MDGA2 PKD2 SLC35A3 GRIN2B CCNL2 ADD3 CLSTN2 RCBTB2 SLC17A8 GRIK1 GRM3 PDE8B STK36 BAIAP3 FUS PTPN18 GRM7 GABRG1 DPY19L2 CPNE5 FBF1 GABRB2 CCDC198 PLXNA4 CACNA2D1 ZNF549 GLIPR1 CSMD1 ZNF540 ITGA3 NNT ZNF708 PHKA2 SLC2A13 ERV3-1 OSGEP ZNF215 ATPSCKMT DHRS11 ZNF117 PLPPR4 DLG2 KLHDC8A KNDC1 DNAI1 NFIX CHL1 PRDM11 STX18 STUM EMILIN3 PTPRN2 TBC1D30 PTCHD1 AP4B1 LDLRAD4 CATSPER2 RYR2 DGKE CFAP69 ESPN PLEKHA7 SPOCK3 LANCL2 RAB3IP DMAC2L ABLIM3 TNR PENK DCLK3 CTC1 ENC1 NCAPH2 FSTL4 FBXO32 CNTNAP4 CHD5 MAGED4 PLCE1 RPGRIP1L SLC7A6 SPEF2 DPP10 ZFYVE16 ZNF69 ZNF804A PDZD2 NEB MCF2 SGCD CPXM2 AVPR1A TMEM179 NEUROD6 RELN RABL3 ITFG2 EGFR RAPGEF3 GRIA1 PTPN5 CLEC2L NAALAD2 FAM120B PARP8 CPLANE1 LMTK1 SLC4A10 ABCC5 MTERF2 TARBP1 COL9A2 WDR35 SS18L1 ZSWIM5 KCNMA1 CALN1 IL17RB ACSL6 ZFHX2 KLHL29 CNTNAP5 DIS3L ZNF789 B3GALT2 CRIP3 ASXL3 JMJD7 RPAP2 UQCC2 B3GALNT1 GRIN3A ANKRD36B WDR77 RALGAPA2 ZNF404 LRRC3B L3MBTL1 NKAIN2 CACNA1B CACNA1E ZNF528 STK32A SLC15A2 PIGQ ZNF780B SLC38A10 SYN2 CNTN3 HFM1 CREG2 DOCK9 EPB41L4B ARPP21 ZNF33B PPP1R16B MGAT4C MCF2L2 ARHGAP20 SHANK2 TRIL PHOSPHO2 ICA1 PDK1 LRRC49 ATP6V0E2 AUTS2 FBXL17 ANAPC5 FAM184B CSDC2 CGREF1 DAPK2 ITPR2 PLA2G4B EIF4E3 ANKRD44 TRIM66 CACNA1D ZBTB25 ITGA9 NWD2 ZNF641 CA8 ZNF605 SYTL2 ZMAT1 SLC24A4 UGGT2 IFT88 KIAA1549L ZNF841 SNCAIP SIMC1 ZNF75A CAMK4 EPCIP APBA1 CCDC85A ELMOD1 SLC35E2B ENTREP2 SMOC1 RNASET2 VWA8 PTPN2 ZNF655 CAMK2B SH3GL2 KIF26B CDH13 SH3PXD2A GPCPD1 GFAP CDC14B MTG1 RYR3 AK5 LRP1B ANKRD55 FAM217B ARHGEF6 POLR2J3 GARNL3 ZNF471 VWC2 SLC16A9 ENTREP1 RAPGEF4 ODF2L TAFA1 ZNF493 SST NCDN TPP2 SORCS3 ZNF594 MDGA1 ABCA5 NEK5 NALCN N4BP2L1 REV3L GRM5 COCH ZNF334 ANKS6 CCDC57 PLEKHG4B RIPOR3 SCN9A AP1S3 PLEKHH1 CYBC1 ABCB11 FBXO25 EML5 BRINP3 ZNF347 TUBE1 SLC22A5 PPFIA4 OPCML WDR1 LRRFIP2 CDH7 UNC80 MMD2 PCDH15
Column: LSA-2023-02425_TableS1.xlsx-downregulated_genes-Unnamed_1

Genes (102): KCND3 PLCD1 KCNAB1 KCNA4 STIM1 PLCD4 GRM3 NCS1 KCNB1 ITPR3 ORAI2 GRM2 GRIN2B GRIA2 CHRM3 GRIA1 PLCB3 CACNA1I SLC2A13 SCN1A PLCD3 GRM8 PLCB1 KCNQ4 ATP1A2 GRIN1 PLCB4 CACNA1C ITPR2 SCN11A ORAI3 ATP2B3 RYR3 STIM2 CAMK2A CACNA1H SCN8A GRM5 KCNA5 CAMK2D RYR1 TPCN1 ATP1A4 TPCN2 KCNC1 ATP2A2 PLCG1 CACNA1G SLC5A3 KCNA3 IMPA2 GRIN2A CAMK4 KCNC2 SCN2A KCNC3 CACNA1B CAMK1 KCND1 ATP2A3 KCNQ3 CAMK2B CAMKV RYR2 ITPR1 SCN4B GRM1 KCNA2 ATP1A1 SCN3B GRIA3 SCN7A INPP1 GRM4 ATP1B3 GRINA GRM7 SCN3A CAMK2G ATP1B1 KCNA6 ATP1A3 GRIN2D KCNB2 ORAI1 KCNQ2 CACNA1A GRIA4 ATP2B2 GRIN3A ATP1B2 ATP2B4 CACNA1D CHRM2 KCNC4 KCND2 GRIN3B SCN9A IMPA1 KCNAB2 CACNA1E ATP2B1
Column: LSA-2023-02425_TableS1.xlsx-log2FC_for_genes_in_calcium_sig-Sheet_S3_Gene_list_involved_in_calcium_signalling; LSA-2023-02425_TableS1.xlsx-log2FC_for_genes_in_calcium_sig-Unnamed_1

Genes (5): BCL11B MAP2 GFAP SOX2 SOX1
Column: LSA-2023-02425_TableS2.docx-0-Primary_antibody

Paper: PMC10700560
